Paper: PMC11731956
Source: Rummagene, which extracts columns of genes from supplementary tables. Genes are given as human symbols even where the study used another organism, and not in the table's order.

Column: frcha-01-987339.nxml-Table_3-Gene
Genes (8): AFF2 BRWD3 PTCHD1 CREBBP MECP2 DLG3 ZNF41 ATRX

Column: frcha-01-987339.nxml-Table_5-Gene
Genes (80): PAFAH1B1 MBD5 ZNF292 PGAP2 PPM1D SETD5 SHANK2 DDX3X NHLRC2 MED13 ASXL3 BCORL1 MED12 SMC1A IQSEC2 KMT2A BRWD3 ZBTB18 FOXRED1 SLC6A19 DYNC1H1 CTNNB1 KCNQ3 DLG3 HCN1 STAG2 PCNT AFF2 ANKRD11 CAMK2A BPTF SHANK3 PPP2R1A NLGN3 CC2D1A BCL11B FOXG1 TCF4 CACNA1A POMT1 TRIO SON IL1RAPL1 SOX4 FBXO11 SMC3 KDM5C AUTS2 GRIN2B SCN8A THOC2 ASXL2 IGF1R CD96 GRIA3 CTCF SCN2A SATB2 CACNA1C ZSWIM6 TINF2 NLGN4X TRAPPC9 ZDHHC9 CREBBP SHROOM4 PRSS12 HUWE1 FLNA FTSJ1 OTC QRICH1 CASK MECP2 HSD17B10 PHF21A KMT2C DCX MAN2B1 GATAD2B
